Paper: PMC3965404
Source: Rummagene, which extracts columns of genes from supplementary tables. Genes are given as human symbols even where the study used another organism, and not in the table's order.

Column: pone.0091970.s004.docx-0-Gene_ID
Caption: genes related to the newly identified biological pathways that are modulated by edelfosine. Supplementary **Table S1A**  Summary of genes related to MHC class II, antigen processing and presentation, and immunoglobulin/B cell function (A) and genes related to immune response and response to virus (B). (DOCX)  Click here for additional data file
Genes (17): HLA-DQA2, IGK, HLA-DMA, MEF2C, CD74, HLA-DMB, IFI30, JCHAIN, BLNK, FCRL3, CD79A, HLA-DPA1, HLA-DRA, BTK, LYN, IL13RA1, IRF8

Column: pone.0091970.s004.docx-1-Gene_ID
Genes (23): EIF2AK2, RSAD2, IFIT2, ISG20, OAS1, IFIH1, TNFSF10, DDX60L, MX1, XAF1, IFI44L, TNFSF13B, MX2, IFIT3, ISG15, DDX60, OAS3, IRF7, IFI6, OASL, IFIT1, RGS1, IFI44
